Gene lists read by software from the paper's tables and supplementary files (Rummagene). Names were converted to human gene symbols, whatever the organism studied; row order is not kept.

Genes (6): STAT2 IRF7 CD274 IRF1 STAT1 ATF4
Column: DM2018-5068701.nxml--Unnamed_0
Caption: Protein expression of molecules in the normal and tumor tissues is listed in **Table 2**  Protein expressions of subjects with paired samples of both the tumor and normal tissuesSTAT1IRF1PDL1eIF2αATF4INFAR1IRF7STAT2

Paper: PMC6165588
